Paper: PMC7402353
Gene lists read by software from the paper's tables and supplementary files (Rummagene). Names were converted to human gene symbols, whatever the organism studied; row order is not kept.

Column: ijms-21-04883.nxml--Receptors
Genes (16): BDKRB1 BDKRB2 CNR1 CNR2 CRLF2 FUT1 IL2RA IL4R MRGPRX1 OPRK1 OPRM1 OSMR PTAFR TLR3 TLR4 TLR7
